Paper: PMC6231451
Gene lists read by software from the paper's tables and supplementary files (Rummagene). Names were converted to human gene symbols, whatever the organism studied; row order is not kept.

Column: dddt-12-3855.nxml--Formulation_code
Caption: active content assay, in vitro dissolution (Figure 7A–D), and taste acceptability (Tables 1 and **5**)  Panel testing for taste evaluation of various formulationsF1F2F3F4F5F6F7F8F9F10
Genes (8): ATP5PF F10 F2 F3 F5 F7 F8 F9
